Paper: PMC12390769 (part 18 of 23)
Gene lists read by software from the paper's tables and supplementary files (Rummagene). Names were converted to human gene symbols, whatever the organism studied; row order is not kept.

Column: CTM2-15-e70449-s002.xlsx-Table_S18-Unnamed_630
Genes (250): PTGES2, AFG3L2, CDC37, PCLO, SIPA1L1, NPTN, THTPA, PRRT3, HERC1, GRSF1, WDR77, HPCAL4, GDI2, GLUL, IDH3B, CNTNAP2, ALDH18A1, ALDH5A1, HABP4, UFL1, AK4, SULT1A1, PRPF8, ILF2, PCYOX1L, RTRAF, PRKCSH, APOH, NECAP1, RUNDC3A, C1QA, MBLAC2, GAD2, TUBB2A, NDUFA8, LGI3, NEO1, HAPLN4, CACNA1E, MAST1, HNRNPM, PRKAR2A, DPYSL2, MPC2, TUBA8, EIF3A, SNX4, CALB2, CNPY2, NUCB1, PFN1, COX4I1, ALDH6A1, CRYM, CYB5R1, AKAP10, SLC25A4, GRIN1, ERLIN2, ISOC1, PEA15, NPTXR, PSMD5, IGSF8, HIP1, DHODH, LONP1, FIG4, TCP11L1, AKR7A2, CFL1, AUH, C2CD2L, NTPCR, MT3, NUTF2, EFHD2, TSPAN15, ACAT1, ACADM, NOP58, ACAA2, AKAP1, NUBP2, SRP14, RPL8, LSAMP, CACYBP, CLASP2, C12orf57, L1CAM, CYB5R2, IMMT, IDH3A, TMEM65, SNX17, CHMP4A, NDUFC1, ITM2B, ATP1A2, NLRC3, VPS25, SNRPC, VPS41, ADSS2, C2CD2, ACTN2, NDRG3, BECN1, ECH1, NIPSNAP1, GJA1, TRA2B, NAGK, VAPB, TSLIG3B, RAB22A, ALAD, ATIC, AGO2, MAP2, RAB5C, SLC7A5, ACSL6, NDUFB4, H3-3A, DPYSL5, ASRGL1, SPAST, GART, TMEM205, NUDT5, PNP, ASPA, BKGD, IGLON5, CKAP5, PTPN11, MTURN, PAK3, CARNS1, RAPGEF2, ARL8B, TPPP, TUFM, STXBP6, PIP4P2, ATXN10, NCS1, RPA3, RAN, MAPRE1, GPD2, PIK3R4, FAM241B, BCL2L13, HP1BP3, ITGAV, DGKG, ZC2HC1A, ALDH4A1, AGAP2, SLC25A5, IARS1, SEPTIN2, SPTBN2, APLP2, YES1, SBF1, CAMKK1, ATP2A2, PIP5K1C, MAOA, ETFB, VPS26B, XRCC6, MMAA, PFAS, NOLC1, SCAMP4, SNX27, PPP1R3F, NDUFA12, ARPP19, ANKRD28, CALR, CORO2B, GSPT1, JMJD7, RPL12, RPH3A, PRPF31, APOL2, ENOPH1, NIPSNAP3B, NUMA1, PDE4D, NIT2, ATP5PD, REEP2, CHMP2A, LRPAP1, PKM, NIPSNAP3A, SDHA, DBN1, NHERF1, HUWE1, VPS9D1, PDHX, UBXN7, CD9, NDUFA10, NTM, NCDN, ABAT, PDHA1, COQ9, CALB1, SPOCK1, GATC, ARHGAP44, CHRM1, STXBP3, SORBS1, COL6A1, PC, RPS15A, ARFGAP1, RGMA, CLCN4, CERS1, GSN, PTPRK, ITPR1, TPD52, INF2, BID, PIR, CRAT, DDX1, CPT1A, CBR1, HNRNPH1, TRIM23, RIN1, TUBB4A, H2AZ2, GDAP1, VPS50

Column: CTM2-15-e70449-s002.xlsx-Table_S18-Unnamed_637
Genes (116): WDR82, CLUH, EIF3A, WIPI2, DGKG, C12orf57, ATP6V1E1, C1QB, ALDH7A1, RANBP1, MPI, DHODH, NUP62, PLEC, SPAST, NLN, PSMA7, NLGN4X, VSNL1, IDH3A, PRKCSH, CPNE6, FAM241B, SLC4A10, PDAP1, PPT1, PHYHIPL, TNC, SCN2A, SDHB, CAMK4, MYL6B, STT3A, RAB39B, ECI1, FAHD2B, COPG2, TOMM20, IMMT, SULT4A1, GPCPD1, NUMA1, NUCB1, PRPF31, CRK, SYT1, CRYL1, NPTN, LSAMP, RPA3, HNRNPUL2, CELF4, STIM1, ACAT1, TMEM70, UBA5, CKAP5, FIG4, HABP4, TPPP, SCOC, PSMC4, LPP, MYO1B, AGO2, ARHGAP44, TOP2B, LGI1, VTI1B, ADAM22, EIF5B, NDUFA2, WDFY1, PRDX6, PLCXD3, ERC2, VPS26A, MDH2, C2CD2, NAA15, TECPR2, ANK3, ATP5PB, LRRC7, APOL2, PPP3R1, SCYL2, SEPTIN3, CFL2, TTC19, CDC42, PSMB4, ATP5PD, TUBB2A, PYCARD, LRPAP1, COPB2, CISD3, CAMKV, COMMD1, CAMKK1, SCAMP4, NECAP1, PAFAH1B2, ALAD, TJP2, ATG3, COMMD3, AHSA1, GSPT1, NIPSNAP3A, EPB41L2, COPS8, IQSEC3, DHRS7B, CDKN1B

Column: CTM2-15-e70449-s002.xlsx-Table_S18-Unnamed_644
Genes (192): DPYSL3, SEPTIN4, CCDC127, VTI1B, SEPTIN10, CPNE8, L1CAM, AHSA1, MAP1LC3B, SNRPA, PAFAH1B3, PGLS, CHRM1, NAV1, CYB5R2, ITPR1, CAMKK1, ANKRD24, NRBF2, RPLP0, NCDN, WNK1, HMGCS1, PIP4P2, PHGDH, SMC1A, USP19, WDR82, RAPGEF2, PDE4D, HTATIP2, DHRS7, AGO2, TSG101, PHF24, LRPAP1, WIPI2, ATAD3B, LRRC20, PPP1R7, JAM3, RPA3, SNX6, CCT5, ELOB, PIK3C3, CAP2, RIGI, SPAST, MRPS18A, LIN7B, PSMD13, AKT1, RCN2, HSD17B10, SNRPC, COX17, CAMLG, TPD52, WDR54, HYCC2, LAMTOR5, MOBP, SNX17, ADAP1, NPC2, FUT8, RANBP6, RTN1, SLC1A3, ADGRA1, CEND1, RASGRF1, BAD, TMED4, MPC2, RACK1, NHERF1, BCL2L13, PFN2, SLC22A17, OMG, TXNDC17, AK3, TTN, LANCL2, ILDR2, PRPF31, AUH, NIPSNAP3A, SNX27, GSPT1, VBP1, SLC12A9, FIG4, PLCB1, CD82, AKR1A1, CAPZA2, GRIA2, H1-10, TP53RK, NAPEPLD, GRSF1, PABPN1, CNTN4, UBE2E3, SLC2A1, PITPNB, COX5A, ESYT1, PLBD2, SDR39U1, LPP, ARHGDIA, DNM1L, ADD3, BCKDHA, RAB6A, CLTCL1, APOL2, UCHL3, LPAR1, PMPCA, UFC1, CHORDC1, ARFGEF1, FAHD2B, OGDH, NRP2, MTMR2, CAMKK2, STXBP6, PSMB4, TIMM13, VAPA, ATP1A1, PTPMT1, CLCN3, MBLAC1, HP1BP3, TSLIG3B, NUDCD2, PIP4K2A, NDUFA13, SAMD4B, YES1, CRYAB, GDE1, LSAMP, PTGES2, TAX1BP3, RPL36AL, ESYT2, TYRO3, PHYHIPL, CELF1, FAM162B, GHITM, SCYL2, ALCAM, DIP2C, STRADA, HNRNPH1, GSR, PFDN4, CCNY, TMEM120A, KAZN, ICA1L, RNASET2, DES, DUSP23, CLYBL, PPFIA4, PCBP2, AKAP10, PLXNA4, FSCN1, PPP2R5D, AK2, DGKG, WDR44, RPE, PAK2, ITGAV, NUCB1, DPP10, MIEF1, GIT2, PSMA7, ACADM

Column: CTM2-15-e70449-s002.xlsx-Table_S18-Unnamed_651
Genes (178): WDR77, MYL6, ADGRL3, NT5DC1, PAFAH1B3, ITPKA, KCNAB2, PSME3, TMEM132A, RPS23, SYN2, CAPZB, GNPDA1, CKAP5, AKT1, NEFM, ACAN, HSPA2, BCAS2, NECAB2, CCDC177, COL6A1, ESYT1, HYCC2, SNX27, PCLO, CHMP2A, ERAP1, ZYX, ATP6V0A1, NCAM2, GIGYF2, DCTN6, SH2B1, ASNS, BAD, ABHD12, GYG1, SEC62, SRP14, APOE, TUBB2A, PHYHD1, SLC22A17, HAPLN1, ECHDC1, ATP2B4, BCAS1, PEF1, ITCH, PTPN11, SCYL2, RPL36AL, ILKAP, SDHA, RGS14, KRT10, TPPP, SNAP25, VPS39, UFC1, PLCD3, MBP, SCG3, HP1BP3, COMMD3, NEFL, LY6H, MYO5A, EPHB3, RTRAF, SLC6A17, RAB9A, NUP62, CLCN3, CORO1A, NDUFS5, INA, LGI3, BCL2L13, PGAM1, CPNE6, NEFH, AGT, RPA3, ARHGAP44, ITPR1, DLGAP3, MRPS23, ANKRD28, GSPT1, GALE, GNB4, CDC42BPB, IQSEC3, DHRS7B, ATP6V1E1, DMTN, GCLC, NAA15, COPG2, SFXN3, CNTN2, CLIC4, GFM2, GPRIN1, TRAPPC2L, CAMKK1, NAPEPLD, LANCL1, DHODH, COPS8, ACBD3, HABP4, MZT2A, GRSF1, LRPAP1, NPTXR, FASN, ATP8A1, CFL1, NOS1, ACTG2, STRADA, RPS3, TMEM70, AGO2, PDE2A, SLC4A8, PLIN3, AHSA1, DAGLB, ADCY2, LLGL1, RPLP1, PPP1R9B, CACNA1B, TGFBRAP1, CAMKV, OGDH, BAIAP2, TNC, HAPLN4, OXR1, PRAF2, POLDIP2, RAB11FIP5, KCTD16, ARFGAP1, FIG4, GATC, NTPCR, PITRM1, DHRS7, HMGCS1, PPM1B, FKBP3, SRGAP2, FDX2, GSR, SV2B, UBFD1, GDA, AFG1L, HPRT1, TPM4, PLCL1, CADM4, MAPK1, EFHD1, RNF7, CRYL1, CHRM1, GNA14, ICAM5, ENPP6, DGKG, MPP2

Column: CTM2-15-e70449-s002.xlsx-Table_S18-Unnamed_658
Genes (167): CAMKK2, FAM241B, PMPCA, C1QB, ENOPH1, SCYL2, ARPC2, MCFD2, MAP1A, COPB2, AK3, PCCA, GLO1, NAA15, HPCA, HSD17B12, PAK2, SNX27, PDIA4, MPC2, CCZ1, SOD2, MRPL46, DERL1, PHYHIPL, TMEM205, SIRT5, RPS15A, BCL2L13, PDE4D, CCDC127, OXR1, EPN1, CYB5R1, PAK3, CPT1A, INPP5K, RAPGEF2, KCNAB2, GATC, COPA, CD38, HSP90AB1, EIF4A1, AGAP1, MRPL43, TUBB3, PLCD3, NDUFB8, FRRS1L, CCDC177, RTN4IP1, HSD17B10, TMOD3, PREPL, BCAP29, GBP1, COPS8, TPP2, PML, NDUFAF2, UFC1, PARS2, CYP51A1, RAB2A, ARHGAP44, VAT1L, RPL32, NIPSNAP3A, GNAS, PIP4K2C, ALCAM, ATP2C1, UBXN4, DAGLB, GSPT1, VCAN, GRIN1, PGM1, RPL18A, AKAP12, PPP1R7, DDX17, PSMA7, NCLN, AKT1, SNCG, COMMD1, PPP3R1, RO60, SHANK2, ACSS2, STRADA, CALB2, ICAM5, IGBP1, ALDOC, GUK1, GNPDA1, HINT1, GSR, NTPCR, STT3A, PRKCSH, PPM1B, PFDN4, COPG2, TMEM70, NPEPL1, VTI1B, ADD3, WDR82, RPL8, DGKG, PRKCA, PIK3C3, FARSA, CFB, POLDIP2, SLC4A4, RACK1, GRM1, PMVK, PTPMT1, STX18, UBA5, CAVIN2, XRCC6, CAPZB, PPM1A, PSMA5, AIF1L, SRP14, MMAB, GOLM1, SEC62, DYNC1I1, GGT7, AKR1A1, ANKH, FIG4, MRPS6, PDK3, TOP1, LGALS3, FBL, CNPY3, CKAP4, RPS18, VDAC2, CDH20, MRPS28, SNRPA1, PPA1, ACAT2, ZNF428, RPA3, HACD3, NAE1, AGO2, CAV1, NME3, PRODH, ECI1, CTSB, ST13, FAM120B

Column: CTM2-15-e70449-s002.xlsx-Table_S18-Unnamed_665
Genes (311): PGRMC1, PDAP1, LANCL2, CADM1, ITPR1, FABP5, PRKCG, ADGRL1, CAMKK1, SYT2, WDR7, ZYX, RNF11, HNRNPR, CRYM, JAKMIP3, LAMC1, RACK1, COPB2, PARK7, FSD1, MT-ND3, ROGDI, RTN3, CORO1B, SLC25A22, PPFIA4, NEFH, TMEM132A, PARS2, COX17, ITGB1, CRKL, BCL2L13, DGKG, GRSF1, HNRNPU, HAPLN4, SEPTIN4, DDX17, GNG7, MACROH2A2, ITPKA, CAPZA2, HSD17B12, MAP4K4, KCNH1, AKR1A1, PLCD3, NDUFA12, CHGB, TPRG1L, RANBP1, RAPGEF2, AGRN, RAB4B, SLC8A2, ALDH6A1, CPNE8, ANXA5, CPNE5, TUBB3, TPP2, ATG3, NID2, LRPAP1, GNB4, SNX30, PIN1, HMGB2, SLC32A1, ACTN1, DNAJA1, ALDH1L1, SNCA, PACSIN1, HADHB, TUBB2A, RAB3A, CD44, XRCC6, ARHGAP26, FKBP1A, DGKB, NSF, PLEC, SEPTIN2, ACTR3B, ATXN2, ANXA2, PYGM, SRP72, PDP1, ASNS, GSTK1, CLASP2, VAT1L, SYNJ1, PAK1, RBP1, CHRM1, PRODH, EXOC4, EIF2S3, PPP3R1, SCN3B, CLTC, PEA15, NECAB2, CISD3, DPP6, QKI, PSMA7, PRDX1, LMNB2, LSAMP, CTBP1, GRHPR, RASA1, NLGN3, ESYT1, CORO1A, MSN, C1QB, PSMC4, ATP6AP1, ASAP2, SHANK3, ATCAY, PHGDH, SH3GL3, NT5DC3, MAPRE1, CPT1A, PRKCSH, MPP1, CYB5R2, SEPTIN8, ENOPH1, MOBP, PTK2B, DGKQ, CUL5, ARHGEF7, TBC1D24, ANKS1B, CAPNS1, NECAP1, GSPT1, WDR77, CSRP1, FLNA, GLS, HAPLN2, KCNA2, GALE, EIF2S2, PIP4K2A, FLOT1, ACACA, HNRNPH1, AP3D1, GFAP, ARMC10, OXR1, NUCB1, REEP5, HYCC2, CNRIP1, GAP43, RBSN, ILKAP, PSME3, NTPCR, NEFL, PLXNA1, COPS2, PGM2L1, PTMS, PDIA4, RSL1D1, PLCG1, TLN2, ATP6V1C1, GAD2, CAMKV, TUBB4A, PLXNC1, TPPP, HSPH1, ACAN, NUBP2, PTPRK, GPD1, CRYL1, EIF2B4, SRSF1, TSNAX, LGI3, SYN2, AK5, IDH3A, COPG2, ACTN2, FUBP1, AP2B1, AP2M1, CHMP2A, PCCA, INA, NEFM, AKT1, VBP1, PSAT1, GNAZ, AP1G1, RNMT, ANK3, ATP6V1A, FIG4, SLC44A1, NEDD4L, RPS18, MPC2, TUFM, ACADM, RELCH, LHPP, ATP5PD, TPD52, FAM234B, RAB22A, KDSR, APOD, PCMT1, AGPAT4, ACSL6, ABAT, FLOT2, PPA1, VTI1B, RPL8, CRYAB, SH3GLB2, CAPS, ACAA2, RPS23, TNC, NPTX1, DNM1L, ARL8B, MATR3, MRPL12, CDC42BPB, SNX4, CAMK2D, PMP2, NCS1, ENPP6, ABHD6, ASS1, VARS1, ACTA1, CYFIP2, EPHB3, CPPED1, SOD2, ASRGL1, FNTA, ELOB, GDA, PPP1R21, DPP10, TIMM50, CDC34, NCOA7, SNX27, CCDC92, SDR39U1, CPE, PGAM2, ME3, AHSA1, ATP6V1H, LY6H, ST13, RPA3, ATP6V1F, EEF1G, SNCG, IGSF1, RPS19, TRIM28, DIP2B, NAT14, PGLS, TMX3, EML2, SCOC, C12orf57, EZR, PSMD13, NAGK, EFL1, ECI1, ECH1, RABGEF1, DMXL2, PSMB5, TIMM13, F3

Column: CTM2-15-e70449-s002.xlsx-Table_S18-Unnamed_672
Genes (216): RPL6, SMARCA2, LHPP, TSLIG3B, USP7, INPP5J, DSTN, GFOD1, SLC27A1, HOPX, UQCR10, MARCHF5, HNRNPUL2, FAHD1, PRRT1, PLEKHB1, ATE1, MTARC2, HK1, CERS1, FXR1, CSK, SCAI, RAD23B, EIF4A2, DCTN6, TMEM167A, SV2B, SEC61B, PLXNA1, MAPRE1, ATP6V0D1, C4BPA, LRRC75A, RPLP2, SFXN3, NCEH1, TALDO1, DLGAP3, SRCIN1, BCAS1, ERO1A, PPP2CA, HCFC1, PLXNA2, ARHGAP35, HABP4, AP3M2, PTPRS, TRNT1, SAMM50, KYAT3, TMEM126A, NDUFA13, ARHGAP5, MARS1, ACAA2, ATAD3A, PPM1F, VTA1, VGF, PRMT1, FAM120B, SHISA4, CD47, WASHC5, FLII, MPP2, TTC7B, NGEF, OLFM3, HNRNPA3, COPS6, GSN, PCK2, ERC1, VPS18, NBAS, CHMP7, ULK3, MARK3, DNAJB11, PRKCA, ALDH7A1, PRDX1, KHDRBS1, SAR1A, ATP6AP2, LONP1, VCAN, AKAP1, SLC25A11, EEF1A1, CAP2, ARL6, GAB1, MBLAC2, MICU1, LRRC57, ACTN2, SLC25A22, DLGAP1, UQCRC2, CA2, HPCA, EIF3B, KPNB1, GDI2, SEZ6L, SLC12A5, TJP1, MSI2, APOO, DNAJC7, CRAT, AKR1B1, MAP1A, PPP2R5E, MICU3, MROH1, PDHB, OCRL, MARCKS, NRN1, SEC24C, ARF4, COQ10B, THEM6, TST, MCU, RBMX, CLASP1, CADM3, POMGNT2, RAB3D, ERP29, PDXK, NCAM2, APBA2, GNG4, ELP3, UBQLN1, PDK3, TECPR2, HNRNPA2B1, PGD, PSMA2, OPA1, BSDC1, LSS, ATP6V0A1, ZYX, APEX1, IST1, RALBP1, MTFR1L, HGS, CAPNS1, ADRM1, SET, DGKG, FGF1, NLGN3, UBE2Q1, ABCB7, GOT2, CALR, PCBP2, RETREG2, SLC25A4, RDX, TSTD1, TPM1, ICAM5, RAB4B, PSAT1, HACD3, CDC42BPB, SNRPA1, TEX2, TAX1BP3, PCYT2, RAB33A, PEBP1, AP2A1, GUCY1B1, ACOT1, FTO, ACTN4, PYGB, TMEM109, MAP1B, LIPA, SNX18, LRRC40, CAMK4, WASF1, MECP2, RALGAPA1, DST, SEMA4D, IQSEC3, FUS, USP47, RABL6, AGPAT5, HDGF, MIMS1, PGLS, MRPL38, NUCKS1, WDR7, IVD, CLCN4, CCT7, GSTM1

Column: CTM2-15-e70449-s002.xlsx-Table_S18-Unnamed_679
Genes (445): RETREG2, ARF4, MYEF2, NLGN3, PVALB, PPP2R5B, NUMA1, ALDOC, RBMX, CCK, GLTP, SGSM1, RAB3GAP1, SCN2A, ATP6V1E1, ATP8B3, CXADR, MTAP, TMSB10, CCT7, PLD3, MTARC2, NIPSNAP3B, PACS1, MROH1, STOML2, NT5DC3, NDUFS7, PRKAA2, HNRNPH1, TBC1D24, CAMK2D, CHMP4B, HSPA1B, TPR, FTL, CCAR2, PMP2, ABHD12, ATP8A1, RPLP0, OPCML, SYNGR1, CDK14, APOO, ALCAM, REEP5, GPM6A, DUT, SH3GL3, MAGI2, CACNA2D1, QDPR, ELAVL4, DDX1, RHOA, RAB3C, CLVS2, ICAM5, PABPN1, HEBP1, NAPB, ABHD11, ARL1, RPS13, PICK1, PLXNA4, RPE, ACTN4, L1CAM, SNX1, TKFC, PPA1, VGF, SDHC, KHSRP, HBA2, PGM2L1, OTUD7B, TRIM28, NCOA7, SRSF1, PYGB, SNAP91, NACA, SYAP1, DPP6, LSS, GAA, SYNGR3, RPLP2, GNG2, NFS1, SLC17A7, SLC23A2, MYH14, SYNPO, CLU, MATR3, ME3, UBE2Q1, CA2, FLOT2, TLN2, XRCC6, NEFL, LIMCH1, APMAP, SF3B3, SRCIN1, SYN2, NOVA1, DMTN, SET, GABRB2, PRPF19, ST13, PFN1, STX17, CAST, CDC42, MAOB, VPS13D, COQ3, ZYX, RAN, AP3S2, SYNJ1, VAT1L, ATP6V1C1, SLC6A17, GABBR2, TSLIG3B, RTCB, ELMO1, CSDE1, HNRNPA2B1, PARP1, PLXNA1, ACAD9, HNRNPM, STAU1, HSDL2, NCKAP1, GGA1, PI4KA, MAP1A, HABP4, HNRNPUL2, MECP2, PTK2B, PABPC1, MTMR12, GNB5, RAP1GAP, PGK1, PCBP1, GUCY1A2, PDE2A, ATCAY, NDRG1, DNAJA2, BORCS7, EXOC1, TJP1, C1QC, RAB33A, NPM1, PCCB, HNRNPC, MPV17, LAMB2, EPHA4, WASF1, MPP2, HNRNPA3, TIMM29, TMED8, ARHGAP35, VDAC1, ERMN, PACSIN1, RNF7, WDR7, FXR1, FUS, POMGNT2, DDX17, FITM2, WDR17, CMPK1, ISLR2, ATP2B4, HAPLN4, PAK1, RAPH1, ERC2, AKR1A1, MPP1, BTBD8, HNRNPL, CARS1, HP1BP3, SAFB, MBP, CRYAB, AP3D1, TUBB, SEPTIN3, ACSS1, CHL1, ACAA2, RUVBL1, ALDH1A1, ACOT1, ASAP1, BCAS1, RPS9, GDAP1, HPRT1, FYN, TTC7B, CAB39, BLVRB, PSMB5, RAB15, RAP2A, RAB4B, SV2B, FXYD6, ERO1A, EIF4A2, MRAS, AK5, MAPK1, NCEH1, NUCLEOLIN, ATP6V0D1, HNRNPU, INA, SHPK, PFKL, DKK3, OGA, EXOC4, FARSB, DIP2B, VPS26B, GABBR1, SLC1A4, ATP6V1H, AVL9, CYB5R1, TPPP, SFPQ, AAK1, MAP2, PNPO, DPYSL3, DDX3X, TRAPPC11, SCAMP1, PYGM, GNAO1, KCNAB2, HTT, HDGF, NEFM, CPNE5, ULK3, CLASP2, PRKCG, ACAN, GDA, PARS2, FABP3, RIMS3, MYDGF, CUTA, SYN1, CARNS1, ERLEC1, TFRC, APOE, SYNGAP1, ME1, BIN1, SFXN3, HNRNPR, MSI2, HSPA2, HNRNPA1, MARK3, PTDSS2, UBA3, PCDH1, SNRNP200, PDF, TMEM65, EEF1D, CNTN2, STAM, SLC25A22, BKGD, MBLAC2, MT-ND4, NUMBL, NSF, EEF1B2, RPL12, STX7, TST, SEPTIN4, TATDN1, HPCA, TMEM126A, HEBP2, SIRT2, PNMA8B, HNRNPK, TTC19, PEBP1, ATP6V0A1, TOMM22, G6PD, ABI1, CHCHD6, DBNL, TCEAL5, CPE, CD47, PLXNA2, HMGB1, ARL6IP1, KLHL22, TPP2, LANCL1, LMNB2, FGF12, CDC50A, GAB1, CADM2, ACACA, UFD1, LSAMP, PLEKHB1, LPCAT1, GNG5, NEFH, RTRAF, NNT, HID1, CDH13, GDI2, STX1A, DHRS7B, ASPA, VDAC2, ATP6AP1, TRNT1, AP2A1, PIP5K1C, RPN1, DCAKD, FKBP4, HNRNPD, ERLIN2, SHISA7, SNRPC, NCAM1, ASS1, SSB, BAIAP2, MYLK, ATL1, TOMM34, CRYM, HSPA4L, SLC8A2, ATP6V1A, NBAS, MACROH2A1, BCAS3, H2BC7, NDUFS3, SNRPD2, DPYSL4, MAP2K1, ATP5MF, MRPS9, RAB35, CLCN4, CACNG8, SLC39A10, LY6H, SERPINE2, GGT7, GABRA1, LSM3, DYNC1LI2, MT-ND1, RTN4R, RAB14, DHX9, SEC61B, GSTO1, DPP10, NPEPPS, DLG2, DLGAP3, H1-4, SEZ6L, TPM1, VPS53, PPP2R5E, SLC25A46, PLXNC1, CALR, RGS7, MAPK3, PANK4, APLP2, XRCC5, OLA1, APEX1, ARFIP1, LGI3, SRSF3, PANK2, SEL1L, DNAJC7, PSMA1, COMTD1, ACAT1, ILF2, H2AZ2, NRN1, CUL2, PSIP1, NUCKS1, KHDRBS1, HMOX2, TPRG1L, ACTN2, DPYSL2

Column: CTM2-15-e70449-s002.xlsx-Table_S18-Unnamed_686
Genes (372): DIP2B, CACNA1B, VGF, APEX1, FABP3, KIF5B, SNX5, AK4, LSAMP, ERP29, SYT1, OLFM3, KIAA1191, RAB14, PFDN4, GDI2, DPP6, DDHD2, TPP2, SRCIN1, HRAS, GPRIN1, ACTN4, ILF2, GLMN, ACSS1, RAB1B, UCHL1, RTN1, ZYX, ITPR1, HSPA4L, ACTN2, MYLK, CCK, ATP6V1A, RAPH1, EXOC1, MCEE, EIF1, FARSB, DPP10, SLC44A2, COMTD1, FASTKD2, JPT1, CACNA2D1, MTAP, AVL9, RELCH, BRSK2, TMLHE, TMOD2, DHX9, ICAM5, HABP4, CMAS, RTN3, NBAS, WDR17, SH3GL2, FYN, WDR7, XPOT, RAP2A, SHROOM2, LMNB2, CSDE1, HSPA1B, AK5, DST, ACAD9, PFAS, NT5DC3, CAMK2A, RPL13, STRN, LASP1, USP7, PACSIN1, GAS7, PCMT1, PPP2R1A, MSN, RIMS3, ENOPH1, MAP1A, PFKL, SEPTIN8, TNPO3, CARS1, PDK3, NIPSNAP1, PRDX3, SCG3, ANP32A, MAP2K1, SF3B3, TBC1D24, NNT, ALDH6A1, OPCML, NCKAP1, PDIA6, PABPC1, PHACTR1, HBA2, MAPK3, GAB1, NRXN1, LACTB2, RPLP0, PTPRZ1, TRIM28, H2AC6, PITHD1, INA, NOVA1, MSI2, APMAP, SERPINB1, RAB1A, RPL12, PSD3, CD47, SLC17A7, CIT, ISG15, SFXN3, NEFH, PYGB, SYN1, AP1S1, DLGAP3, TSTD1, CLDND1, XPO1, BAIAP2, NCAN, LCP1, SCN2A, XRCC5, NIT2, LTA4H, CFL2, OXCT1, PYGM, GSN, ALDH5A1, PADI2, VCL, FLOT2, EPHA4, ANLN, PGK1, PRKDC, HNRNPA2B1, FAM81A, S100A16, PAK1, ANXA2, S100B, DDAH1, DYRK1A, WASHC3, RBMX, FLNB, ATP6V1E1, SUCLG2, RDH11, DMTN, TOMM70, RBM4, KLK6, COTL1, OMG, UBE2V2, SERINC3, GAA, HP1BP3, LRRC59, CNTN2, MICU3, ATP6V1H, SCAMP1, TSLIG3B, EIF4A1, NAPG, PVALB, NAPB, FLNA, PTGR2, EEF1A1, DDX17, AGPAT5, TPRG1L, CLIC4, MYH9, PIP5K1C, SNX18, ANXA1, PPA1, MAIP1, WASF1, ATL1, SEC24C, U2AF2, RPS13, SV2B, CYCS, SH3GLB1, NDUFS3, GNA11, SEPTIN4, PFN1, KHDRBS1, MYH14, AARS1, ILF3, HMOX2, GDA, NUMA1, ARSB, HBB, ARVCF, XRCC6, SRSF1, ATP6V1C1, ALDH1A1, ACTG1, PTPMT1, GPM6A, SEMA7A, PKM, TLN1, LANCL1, SLC8A2, HNRNPK, VARS1, CTNNB1, ST13, NSF, FUCA1, PCSK1N, YWHAQ, CALR, AGRN, TJP1, OLA1, SLC25A22, SH3GL3, L1CAM, LAP3, NEFM, RETREG2, NEFL, DPYSL3, RMDN3, RAB35, VPS26A, PRRT2, TRPM1, PCBP2, GLTP, SLC9A6, GNAO1, NACA, REPS1, SYT11, DNM1, CCT5, CAMK2D, CYFIP1, GGT7, TPM1, SNCA, ALDH1L1, CLU, NECTIN1, DLG2, UBE2M, SNRNP200, LAMB2, PLXNA1, AKR7A2, TMX3, MTMR12, AGPAT1, SYNJ1, CRIP2, HNRNPUL2, HBD, QKI, PIP4P2, LZIC, LY6H, TLN2, DCAKD, HUWE1, LGI3, EIF2A, ABL2, GNB1, IQSEC2, NCEH1, DYNC1LI2, FAM120B, CA2, CDH13, LDHA, DDX39B, CHL1, RHEB, LMNB1, PHF24, PGD, DNM1L, SYT2, TKFC, MPP2, HSPA5, SPTB, ACADSB, NRCAM, SYN3, ATP6AP1, PIP4K2B, NDUFC2, MPP1, MECP2, FASN, CPE, NOP58, CUTA, ATP2B4, ANXA5, HERC4, HEBP2, AP2B1, HNRNPM, VAT1L, KCNAB2, GNG2, AFDN, PRKCG, RUVBL1, USP47, FNTA, PCBP1, MRAS, PTK2B, PTPRN, ICA1, DDX3X, MRPL13, SYNPO, AP2A1, RDH13, MLST8, CYB5R1, AP3B2, BCAS1, CRYAB, NUMBL, HK1, PACS1, MAP2, NONO, PPM1A, FGF1, RAB3A, ELMO1

Column: CTM2-15-e70449-s002.xlsx-Table_S18-Unnamed_693
Genes (245): ECHS1, DDB1, HNRNPM, HBA2, H2BC7, RGS6, MAP2, ECSIT, ATP1A3, GNB4, HNRNPU, APEX1, UCHL1, EXOC1, RGS7, CALB1, SOD1, RBMX, S100A9, DDOST, CST3, SLC2A13, FARSA, HP1BP3, HECW2, SF3B3, CFL2, TMSB10, SGSM1, CDS2, AK5, PRDX6, CORO1A, STXBP5, DPY19L1, TRAPPC3, ERO1A, ACTN2, PANK4, SERPINE2, PLXNA1, NACA, BCAS3, MICU3, ILF2, PC, ATP6V1H, PRKCG, GNG2, PVALB, SLC25A5, SYNPO, PIK3R1, LMNB2, CUL4A, XRCC5, IQSEC3, PRKDC, MTAP, NAPG, UBE2Q1, CEND1, CLU, PFAS, IGBP1, EEF1B2, AVL9, TEX2, PLXNA4, DDX17, ENOPH1, PEBP1, KLHL22, CYB5R1, FARSB, RALY, EEF2, LIMK1, HNRNPD, PCYT1A, TIGAR, NUMBL, DDX5, CSK, HNRNPA3, DDX1, KIF5B, ULK3, PYGB, AP1S1, SPR, GAB1, AIF1L, NPM1, SEZ6L, SAFB, MBLAC2, NUCLEOLIN, HMGB1, NUMA1, SNRPF, TRNT1, ANP32A, WDR17, INA, NAPB, APMAP, TPR, CHCHD3, HSPA12A, HNRNPUL2, HSPA1B, COPS3, NIPSNAP2, HDGF, CTNNB1, TMX3, C1QC, RPL12, PTPRA, VPS4B, CKMT2, FUS, DBNL, FABP3, EIF5A, COQ5, LDHA, FKBP3, GDAP1, ACAD9, PIP4K2C, HNRNPA0, PGK1, H1-4, MYEF2, KHDRBS1, PSMA5, H4C2, ACP1, RPS3A, COPS4, TSLIG3B, MCCC2, SVIP, SFXN1, BLVRB, THEM6, GDA, SEPTIN6, MECP2, RAP1GDS1, ME3, RAPGEF2, CPNE5, TMEM160, NCALD, XRCC6, SAR1B, GIPC1, SGPL1, SFXN3, HNRNPR, OGA, PSPC1, TPPP, GNB5, VGF, SCAMP1, SRP9, HMGN2, LTA4H, SRSF1, GGT7, FAM171B, HMOX2, MPP2, RAB3D, PSIP1, DDX39B, TMLHE, SSB, REPS1, COA6, SNU13, LSAMP, MACROH2A1, TRIO, SFPQ, HNRNPK, STRIP1, SYNJ1, DHX9, ISG15, UBQLN1, SLC1A4, TAB1, ATXN10, MSRB2, SRSF3, DPYSL2, ACACA, TCEAL5, CHL1, RIMS3, STAM, VAPB, SEC61B, CYCS, NIPSNAP3A, YWHAG, CPT1A, CPNE7, H1-0, GSPT1, CRIP2, EIF2A, NUDT3, PABPC1, CDC5L, SNRNP200, PIP4P2, NBAS, OLA1, GSK3B, PRPF8, GSTM1, TMX1, MATR3, HSDL2, CCAR2, PTDSS2, G3BP2, ME1, RAB1A, APOE, CD47, PDF, RAB3C, HNRNPA2B1, MYLK, PPFIA4, LZTFL1, HNRNPL, H2AZ2

Column: CTM2-15-e70449-s002.xlsx-Table_S18-Unnamed_700
Genes (469): RABGGTA, CALB2, EIF4A2, RPL12, RALGAPA1, CD9, RHOG, SH2B1, PHGDH, SRSF1, NEFM, NUMBL, DMXL2, DBN1, TUBB4A, CBR1, WNK1, ITSN2, SGTA, NEFL, TTC7B, EPB41L2, AP3B2, SRI, CALU, SCO1, ARPC3, SIRPA, CPNE5, GLTP, SLC17A7, ENPP6, LIPE, CDC50A, ASAP1, SCAMP1, SELENBP1, SLC1A4, ATP6V1E1, CD99L2, SCN2A, PEX19, RTCA, PON2, FTH1, MYO18A, CPPED1, PRKDC, RCAN2, VPS35, CRYL1, PLPPR2, WDR7, PLXNA1, CPT1A, ILF2, ATP6V0A1, HOPX, HSPA2, CYB5R2, ARFGEF3, H1-4, GPM6A, H2AC6, SEPTIN9, H3-3A, PCLO, PSMB7, NUTF2, SYT11, DDX6, MBLAC2, ABI1, RPA1, NUCKS1, RIMS3, CARMIL2, LMNA, TMEM205, FABP3, BCAS1, ULK3, DPYSL5, MINK1, TMEM126A, CA2, HNRNPK, PLEKHB1, ADD3, SYNPO, MAP6, RAB8A, MTAP, HACD3, PLD3, TPPP, SYAP1, U2AF2, RETREG2, CCT7, NAXE, TIMM44, PDK3, TSPAN15, PLP1, RAB3C, OSBPL1A, BAIAP2, HMOX2, HNRNPR, SLC44A2, PCSK1N, GDI2, PRDX6, HNRNPM, NRN1, NAPB, SYNJ1, ARHGAP1, ACTR2, GNA11, CRIP2, CCDC43, AP2A1, VAPB, SH3BGRL, PAFAH1B2, PCYT1A, DDX39B, DHRS7, ALDH7A1, AMPH, RTN3, ERMN, APOE, ABR, KRT9, LSAMP, GDA, AP1M1, NDUFS2, DHX9, MPP1, PACS1, HDGF, PARP1, PHF24, GNAO1, LDHA, ATP6V1H, MYDGF, MBP, ASPNAT, DBNL, ANP32A, ATP6V1C1, ATP5PF, RASGRF2, ARPP19, NCALD, VPS26B, PIP5K1C, PFN1, EPRS1, MAP2K1, RAP2A, SV2B, SYNGR3, SRRM2, FN3K, NOVA1, PYGB, SFXN3, NPTXR, HNRNPD, TLN1, PDE2A, API5, FTO, PIK3R4, OPALIN, CADPS, TPP1, BCAS3, WASL, FUCA1, ATP6V0D1, PRKCG, LY6H, BIN1, PHACTR1, SPR, GDAP1, QKI, ACLY, FUS, NSF, NUDT3, ACACA, MAG, SYNGR1, DLAT, SIRT2, L1CAM, RBMX, NCAN, NUMA1, CHCHD6, ERC1, TMT1A, YLPM1, COPE, PADI2, ATP5PB, TPR, ERO1A, CAMK2D, RUVBL1, MICU3, PYGM, CSDE1, AP2A2, RAP1GAP, TST, IDH3A, BASP1, MPRIP, SDC4, LLGL1, AKR7A2, GNB4, OGT, COMMD3, TKFC, EXOC6, SNRPB, SNTB1, PSPH, SLC25A13, PI4KA, PTPRN, ACOT1, ALAD, ACTR3B, PACSIN1, NIPSNAP3A, ATP6AP1, SEC61A2, PSD3, HEBP1, RPS15A, PSMA1, CNP, SFXN1, AGO2, CLDND1, TUBB, MACF1, MAP2K6, MATR3, FLNA, SLC6A17, GPI, CHMP3, PPP1CC, HP1BP3, TUBA3C, FTL, PHPT1, RAB35, KTN1, SEPTIN3, CYTH2, HAGH, HDHD2, HIBADH, ALDH1A1, DDB1, SRP68, GSTM2, DDX17, GGT7, PFAS, CDC42, TPRG1L, BCAP29, ADH5, AK4, SCARB2, PAK1, MAPK3, PPA1, SRSF10, TRIM28, ADGRB3, CLASP2, XRCC5, PDCD6IP, ANLN, GSPT1, DCTN3, NDRG1, NDRG4, ENOPH1, HNRNPUL2, HOOK1, NUCB1, ACSS1, CORO7, BKGD, COMTD1, SGSM1, PGK1, CHL1, SRP54, TRAPPC11, CCK, MYLK, ACTN2, XRCC6, IQSEC1, H4C2, GCLC, MOG, H2AZ2, HYOU1, H2BC7, LAMA2, MYH14, AK5, SCCPDH, DPP10, DPM1, GSN, NIPSNAP2, HNRNPAB, CCDC6, NT5DC3, TCAF1, SNAP91, ME3, YWHAQ, LANCL1, NUCLEOLIN, TMX3, SYN1, VGF, ATL1, LASP1, CORO1A, UBE2Q1, UBE2V2, GUCY1A2, CNTN2, MPP2, INA, PC, PRKACA, UBA6, LGI3, UCHL1, WDR13, DPYSL2, PRODH, NIPSNAP1, TXN, SEPTIN4, RAN, LMNB2, PTK2B, PSAT1, WASF1, PANK4, GFRA2, CKMT1B, FAM162A, TJP2, HSPA1B, NECAB2, MACROH2A1, SYT1, TUBA8, PSIP1, APLP2, KCNAB2, SH3PXD2A, CLDN11, STXBP5, NECTIN1, EFHD1, NCKAP1, ANXA6, CNKSR2, DIP2B, PLXNA4, CCAR2, DDT, EIF3E, MECP2, TBC1D24, ASPA, GDAP1L1, HMGB1, ERLIN2, H1-0, WDR87, DPY19L1, APMAP, PEA15, RAB3GAP1, DDX1, PHB1, ATP6V1F, PPP1R9B, MTMR12, RAB3A, ACTN1, TSLIG3B, PSPC1, GSTM1, NANS, NFS1, HSPA8, CFL2, HNRNPU, PITPNA, TECPR2, AP2B1, ATP6V1A, MAP2, HAPLN2, SYT7, NAPG, CAP1, USP7, MYEF2, SLC32A1, UBA1, RABL6, TNPO3, GATD3, FIBP, SNRNP200, ME2, NCAM1, PSMD8, TXNDC17, ESYT1, CARNS1, VDAC3, ELOB, JPT1, KHDRBS1, OLA1, TPBG, SNCG, DPP6, GNG2, SMARCA2, PURB, IGSF1, FGF1, NRGN, DDX19A, KYAT1, CRYAB, CLTA, NUDT5, CYB5R1

Column: CTM2-15-e70449-s002.xlsx-Table_S18-Unnamed_707
Genes (554): EPHA4, DLG2, TPRG1L, PEBP1, CAVIN1, OXR1, ACACA, FTH1, NPM1, TOMM70, MINK1, CORO1A, NDUFB8, TSPAN15, HDGF, ATP6V0A1, HYOU1, H2AZ2, BECN1, PLS3, HNRNPA2B1, SEPTIN5, LINGO1, PPM1E, PACS1, MBP, TSFM, PLPPR2, CLIC4, ERMN, RAN, CCT4, CD99L2, CACNA2D1, CLDND1, VCP, LIN7C, SNU13, FTL, KCNAB2, TBC1D24, GDI2, ILF2, CA2, PRKCG, PIP4P2, H2BC7, CRYL1, PLXNA1, PDF, COMTD1, H4C2, NUCLEOLIN, SFXN3, ATL1, CRYAB, LGI3, ENPP6, APMAP, ACAD9, PANK4, EFR3B, MDH1, SYNGR3, PPA1, PPP3CB, NSF, DLG1, JPT1, FAM81A, LSAMP, EEF1D, DIP2B, SH3BGRL, NDUFB4, FTO, SLC17A7, RPL27, AP1S1, PRDX5, VPS35, ALDH1A1, FARSB, CARMIL2, HBA2, SEL1L, DPP6, SLC6A1, FLNA, VAPB, PI4KA, CTNND2, LLGL1, TKFC, CNDP2, HNRNPU, AK3, KHDRBS1, CD9, RPL17, MSRB2, APEX1, GAA, SNCG, ACAA1, ATCAY, CCDC6, NCAN, ARHGAP5, ROGDI, LAMC1, VGF, EPDR1, RPS10, HNRNPM, MAG, AK5, NUDT3, NECAB2, TRIM28, ATP6V1A, KIF5B, SFPQ, STXBP5, CPNE5, UBQLN1, SLC8A2, GGT7, KHSRP, MMAA, HBB, RASGRF2, PRRT1, LDHA, TPM1, LGI1, SYNE1, SNTB1, STX12, ATP2B4, NCOA7, COX7A2, VDAC1, MTAP, HSPA1B, CARS1, SIRT2, CUTA, NACA, CCAR2, RPS21, ARHGAP35, CMPK1, ABHD11, SYT1, KCNMA1, GFRA2, ESYT1, BCAS1, VPS26B, RAB3GAP1, RTN3, CYB5R2, H1-0, MAP2, HMOX2, TJP2, EEF1A2, YIF1B, KYAT3, NRN1, DDX1, CACNA1B, CAP2, SYN1, AK4, TPP2, AARS1, BKGD, ETF1, PTK2B, MBLAC2, ERMP1, MYH9, PADI2, RHOG, PCLO, NEFH, GRIN1, AP2A1, WASF1, TST, CDC42, CD47, RPS13, MTCH2, RAB1B, ENO1, MT-ND4, GNB1, NCAM1, PAK1, DMXL2, SNRPD1, PTPRE, PTPRN, UBA3, CDH13, GPR37L1, SNAP91, RUVBL1, STXBP6, SYNJ1, TRA2B, TUBB, NDUFS3, GAS7, ATXN10, PCDH9, OLA1, DPY19L1, CARNS1, PRNP, GYG1, GABBR2, SEPTIN11, SEPTIN10, RPS7, PRPF8, MAIP1, GDAP1, CYB5R1, CSDE1, SNRPA1, PRPF19, GLMN, SNRPC, SRSF9, GLTP, HSDL2, LAMA2, TGM2, GPRIN1, NNT, SCN2A, ANP32A, SYT11, ALDH5A1, RBMX, SYNGAP1, CACNG3, NID1, HAPLN4, DAG1, MICU3, ATP1A3, PHF24, MYO1D, SCAMP1, HSPA2, GNG4, ME3, AP2A2, PEX5L, ARPP19, SLC25A3, DNAJA2, ASAP1, LRP1, CAT, STXBP3, MACROH2A1, INA, RPS3A, PARP1, SACM1L, DDX17, GSTO1, PIP5K1C, LAP3, ERO1A, NIPSNAP3A, IMMT, C1QA, NOVA1, GNG2, PDE2A, XRCC5, ATP6V0D1, MYLK, SNX1, EEF1B2, GRSF1, PFN1, GNAO1, ATP6V1H, PRKACA, FABP3, TNPO1, DKK3, SRI, MPP1, ATP1B3, AP1B1, PMP2, MECP2, LAMB2, BID, ATIC, MAST1, SRSF7, NRCAM, GAB1, CAB39, TSLIG3B, FRMD4A, ACSS1, STX7, PYGB, LMNA, CCT2, EIF4A1, HIBADH, GPD2, LMNB2, CEND1, DDX39B, HRAS, MAOA, TOMM34, HNRNPK, ANLN, RAB3C, PACSIN1, CBR1, NUCKS1, CCK, TLN1, COTL1, SLC4A10, PRKDC, LYNX1, HABP4, PPP2CA, TMOD1, DDB1, RAP1GDS1, LRRC57, STK39, SGSM1, HIP1, SEPTIN9, ADSS2, PIK3CA, HNRNPAB, NIPSNAP1, GPM6A, PSIP1, HNRNPUL2, BLVRB, SV2B, PGK1, NT5DC3, PTGES3, QKI, GDAP1L1, SEPTIN3, HEBP1, ANXA2, ERLIN2, CPE, ANK2, NONO, TUBB2A, TLN2, SLC25A22, ATP1A1, APOH, GDA, EIF1, CPPED1, IMPA1, TPR, NUMBL, APLP2, SPR, RIMS3, XRCC6, HP1BP3, PKM, YTHDF3, PLBD2, PABPC1, CFL2, NAPG, ATP2A2, SYT7, ACAN, SEPTIN8, STX1A, ENOPH1, ERBIN, FGF1, PTMA, DHX9, MPP2, SYNPO, RAP1GAP, RTN4R, PFKL, CC2D1A, PIK3R1, HNRNPR, NOP58, HAPLN2, WDR7, SUB1, MYEF2, TEX2, PRKAA2, ACOT1, IQGAP1, RTN1, GCLC, PIP4K2C, ANXA5, HSPG2, NQO1, BAIAP2, QDPR, L1CAM, NEFL, CHL1, HNRNPD, DBN1, ST13, PSD3, DPP10, DPYSL2, PVALB, OSBP, UBE2Q1, TJP1, ACLY, SRSF1, SLC25A4, XPO1, H1-10, RTCB, H3-3A, PCBP1, RIDA, PRDX3, ANXA1, PYGM, RAP2A, ICAM5, HACD3, RAB6B, IGSF21, UCHL5, PIP4K2A, TMEM126A, CNP, SAR1A, AP3B2, PIK3R4, SRR, DBNL, RTRAF, NCEH1, MAPK3, GABBR1, LASP1, SNRNP200, NUMA1, PRR36, ANXA6, CMAS, TPPP, BRK1, GABRA1, ATP6V1C1, ME1, LY6H, ELAVL1, DYNC1I2, CRIP2, SYNGR1, RPS18, EEF1A1, UBA6, MYH14, EIF4A2, DPYSL3, SAMHD1, ATP6V1E1, HEBP2, SLC1A4, IPO7, GSN, TMEM205, NECTIN1, APOE, TMSB10, PLEKHB1, CAMK2D, FASN, TOP1, MATR3, TSTD1, TMA7, CNTN2, PDK3, ACP2, TMEM65, CACNG8, PFDN4, DMTN, NEFM, EIF3A, ACTN2, PFAS, PPME1, SARS1, PPT1, ASPA, CHCHD6, ACADSB, SIRPA, PDIA6, DDX3X, ARL6IP1, ZC2HC1A, PCDH1, SSB, TXNDC5, SH3GL3, PRRT2, ACO1, RPL12, RAB3A, NUDT5, NCKAP1, FUS, SLC30A3, H1-4, GLRX, SHMT2, PLXNA4, CSPG5, SEPTIN4, PDPK1, ZYX
